Source: Rummagene, which extracts columns of genes from supplementary tables. Genes are given as human symbols even where the study used another organism, and not in the table's order.

Genes (15): IFNGR1, HLA-DRB1, IL10, IFNG, HLA-DQB1, VDR, MBL2, TNF, SLC11A1, TLR2, HLA-A, TLR4, TLR9, CCL2, CD209
Column: jiag218_supplementary_data.pdf-19-Unnamed_0

Genes (14): IRGM, TLR2, DAP, MTOR, MFAP2, HLA-B, RIMS3, CD53, SLC11A1, LAMP1, FSTL5, CSGALNACT1, MARCO, FLOT1
Column: jiag218_supplementary_data.pdf-20-Unnamed_0

Paper: PMC13600372
